Paper: PMC7879534
Gene lists read by software from the paper's tables and supplementary files (Rummagene). Names were converted to human gene symbols, whatever the organism studied; row order is not kept.

Column: 13148_2020_973_MOESM3_ESM.csv--ENSEMBL; 13148_2020_973_MOESM3_ESM.csv--SYMBOL; 13148_2020_Article_973.nxml--GeneID
Caption: To further understand the potential associations between those 1**3**  Additional file 3. 13 5hmC feature markers.anotation
Genes (13): ALKBH3, ARHGEF12, CTDP1, FBXL4, GOLGB1, GPR15, LMBR1, OR2G2, RNASEH2C, SLC5A11, SMYD3, THAP3, ZNF280D

Column: 13148_2020_973_MOESM1_ESM.csv--ENSEMBL
Caption: Pathway analysis of 205 5hmC markers (Additional file **1**)  Additional file 1. 205 5hmC markers.anotation
Genes (176): AARS2, ABI1, ABLIM1, ACACA, ACTL7B, ADAM10, ADAMTS17, ADGRE1, ALKBH3, APBB2, ARFGEF1, ARFGEF2, ARHGEF12, ARHGEF26, ARMC2, ASIC1, ATF6, BCL2, BRCA1, CALN1, CAMK1D, CCDC136, CD44, CD58, CDCA7L, CDHR4, CDS2, CFAP100, CHN1, COL28A1, COL5A1, CTDP1, CTRB2, DCLRE1A, DENND3, DOC2B, DOCK2, ECT2, ENPP6, EP400, ESYT1, EXOC1, EXT1, FAM13A, FASLG, FBLN5, FBXL4, FBXO10, FIBCD1, FIG4, FLNB, FMNL3, GLE1, GLG1, GMDS, GOLGB1, GPR15, GPR25, GPSM3, GRPEL1, HAS3, HELZ, HLX, HMCN1, HMGB2, IGF1R, INIP, INSC, IPO9, IRAK3, IREB2, ITGB6, JAK1, KCTD20, KLF4, KLF7, KLHL28, L3MBTL3, LCMT2, LDLR, LECT2, LIN54, LMBR1, MARCKS, MAT2B, MED15, MEF2C, MINDY4, MKS1, MTO1, NF2, NRF1, NXPE4, ODF2, OR13A1, OR2G2, OSTF1, OTUD7A, PCTP, PI4KB, PITPNA, PLEKHA7, PLEKHG3, PPP1R12A, PRDM1, PSD3, PTDSS1, PTGER4, PTHLH, PYDC1, QPCT, RAD52, RAI1, RALGAPA1, RASSF5, RBBP5, RBL1, RHEBL1, RIPOR3, RMI2, RNASEH2C, RNF138, RNF2, RNF7, RPTOR, RRAGC, RTN1, RYK, SCCPDH, SDHAF3, SEPTIN5, SGK1, SH3RF1, SLC25A12, SLC35A1, SLC35F2, SLC39A8, SLC5A11, SMAD7, SMCHD1, SMG6, SMOX, SMYD3, SNRNP48, SRGN, SSBP2, STEAP4, STK32C, STXBP5, SUSD6, SUV39H2, SVIL, TACC1, THAP3, TIMP4, TMEM154, TMEM273, TNFSF10, TNIP3, TRAPPC6A, TRIM33, TRIOBP, TTC39C, TTLL5, UBASH3B, USP38, UVRAG, VAPA, VGLL4, VPS41, XPO6, ZC3H6, ZFPM1, ZNF280D, ZNF304, ZNF786

Column: 13148_2020_973_MOESM1_ESM.csv--SYMBOL
Caption: Pathway analysis of 205 5hmC markers (Additional file **1**)  Additional file 1. 205 5hmC markers.anotation
Genes (175): AARS2, ABI1, ABLIM1, ACACA, ACTL7B, ADAM10, ADAMTS17, ADGRE1, ALKBH3, APBB2, ARFGEF1, ARFGEF2, ARHGEF12, ARHGEF26, ARMC2, ASIC1, ATF6, BCL2, BRCA1, CALN1, CAMK1D, CCDC136, CD44, CD58, CDCA7L, CDHR4, CDS2, CFAP100, CHN1, COL28A1, COL5A1, CTDP1, CTRB2, DCLRE1A, DENND3, DOC2B, DOCK2, ECT2, ENPP6, EP400, ESYT1, EXOC1, EXT1, FAM13A, FASLG, FBLN5, FBXL4, FBXO10, FIBCD1, FIG4, FLNB, FMNL3, GLE1, GLG1, GMDS, GOLGB1, GPR15, GPR25, GPSM3, GRPEL1, HAS3, HELZ, HLX, HMCN1, HMGB2, IGF1R, INIP, INSC, IPO9, IRAK3, IREB2, ITGB6, JAK1, KCTD20, KLF4, KLF7, KLHL28, L3MBTL3, LCMT2, LDLR, LECT2, LIN54, LMBR1, MARCKS, MAT2B, MED15, MEF2C, MINDY4, MKS1, MTO1, NF2, NRF1, NXPE4, ODF2, OR13A1, OR2G2, OSTF1, OTUD7A, PCTP, PI4KB, PITPNA, PLEKHA7, PLEKHG3, PPP1R12A, PRDM1, PSD3, PTDSS1, PTGER4, PTHLH, PYDC1, QPCT, RAD52, RAI1, RALGAPA1, RASSF5, RBBP5, RBL1, RHEBL1, RIPOR3, RMI2, RNASEH2C, RNF138, RNF2, RNF7, RPTOR, RRAGC, RTN1, RYK, SCCPDH, SDHAF3, SGK1, SH3RF1, SLC25A12, SLC35A1, SLC35F2, SLC39A8, SLC5A11, SMAD7, SMCHD1, SMG6, SMOX, SMYD3, SNRNP48, SRGN, SSBP2, STEAP4, STK32C, STXBP5, SUSD6, SUV39H2, SVIL, TACC1, THAP3, TIMP4, TMEM154, TMEM273, TNFSF10, TNIP3, TRAPPC6A, TRIM33, TRIOBP, TTC39C, TTLL5, UBASH3B, USP38, UVRAG, VAPA, VGLL4, VPS41, XPO6, ZC3H6, ZFPM1, ZNF280D, ZNF304, ZNF786
